Paper: PMC12247207
Gene lists read by software from the paper's tables and supplementary files (Rummagene). Names were converted to human gene symbols, whatever the organism studied; row order is not kept.

Column: 12967_2025_6812_MOESM7_ESM.xlsx-Sheet1-Supplemental_Table_1_The_geneset_of_all_21_types_of_PTMs
Genes (41): AADAT ACAT1 BRD3 BRD4 EIF6 ELP3 EP300 FGR GOT2 GTF3C4 HAT1 HDAC1 HDAC10 HDAC11 HDAC2 HDAC3 HDAC4 HDAC5 HDAC6 HDAC7 HDAC8 HDAC9 KAT14 KAT2B KAT5 KAT6A KAT6B KAT7 KAT8 KYAT3 NCOA3 PAG1 PBRM1 SIRT1 SIRT2 SIRT3 SIRT4 SIRT5 SIRT6 SIRT7 SRC

Column: 12967_2025_6812_MOESM7_ESM.xlsx-Sheet1-Unnamed_1
Genes (6): CPT1A EP300 KAT2A PAG1 SIRT5 SIRT7

Column: 12967_2025_6812_MOESM7_ESM.xlsx-Sheet1-Unnamed_3
Genes (7): EP300 KAT2A KAT8 PAG1 SIRT1 SIRT2 SIRT3

Column: 12967_2025_6812_MOESM7_ESM.xlsx-Sheet1-Unnamed_4
Genes (5): EP300 HDAC1 HDAC2 PAG1 SIRT3

Column: 12967_2025_6812_MOESM7_ESM.xlsx-Sheet1-Unnamed_6
Genes (26): ABHD17A ABHD17B ABHD17C PPT1 ZDHHC1 ZDHHC11 ZDHHC12 ZDHHC13 ZDHHC14 ZDHHC15 ZDHHC16 ZDHHC17 ZDHHC18 ZDHHC19 ZDHHC2 ZDHHC20 ZDHHC21 ZDHHC22 ZDHHC23 ZDHHC3 ZDHHC4 ZDHHC5 ZDHHC6 ZDHHC7 ZDHHC8 ZDHHC9

Column: 12967_2025_6812_MOESM7_ESM.xlsx-Sheet1-Unnamed_7
Genes (5): ARF1 ARF6 NMT1 NMT2 SIRT6

Column: 12967_2025_6812_MOESM7_ESM.xlsx-Sheet1-Unnamed_8
Genes (408): AFF4 AKTIP AMFR ANAPC11 ANKIB1 AREL1 ARIH1 ARIH2 ARK2C BARD1 BFAR BIRC2 BIRC3 BIRC6 BIRC7 BMI1 BRAP BRCA1 CBL CBLB CBLC CBLL1 CBLL2 CCNB1IP1 CDC34 CGRRF1 CHFR CNOT4 COP1 CUL9 DCST1 DTX1 DTX2 DTX3 DTX3L DTX4 DZIP3 E4F1 FANCL G2E3 HACE1 HECTD1 HECTD2 HECTD3 HECTD4 HECW1 HECW2 HERC1 HERC2 HERC3 HERC4 HERC5 HERC6 HLTF HUWE1 IHO1 IRF2BP1 IRF2BP2 IRF2BPL ITCH KCMF1 KMT2C KMT2D LNX1 LNX2 LONRF1 LONRF2 LONRF3 LRSAM1 LTN1 MAEA MAP3K1 MDM2 MDM4 MECOM MEX3A MEX3B MEX3C MEX3D MGRN1 MIB1 MIB2 MID1 MID2 MKRN1 MKRN2 MKRN3 MNAT1 MSL2 MUL1 MYCBP2 MYLIP NEDD4 NEDD4L NEURL1 NEURL1B NEURL3 NFX1 NFXL1 NHLRC1 NOSIP NSMCE1 OBI1 PCGF1 PCGF2 PCGF3 PCGF5 PCGF6 PDZRN3 PDZRN4 PELI1 PELI2 PELI3 PEX10 PEX12 PEX2 PHF7 PHRF1 PJA1 PJA2 PLAG1 PLAGL1 PML PPIL2 PRKN PRPF19 RAD18 RAG1 RAPSN RBBP6 RBCK1 RBX1 RC3H1 RC3H2 RCHY1 RFFL RFPL1 RFPL2 RFPL3 RFPL4A RFPL4AL1 RFPL4B RFWD3 RING1 RLF RLIM RMND5A RMND5B RNF10 RNF103 RNF11 RNF111 RNF112 RNF113A RNF113B RNF114 RNF115 RNF121 RNF122 RNF123 RNF125 RNF126 RNF128 RNF13 RNF130 RNF133 RNF135 RNF138 RNF139 RNF14 RNF141 RNF144A RNF144B RNF145 RNF146 RNF148 RNF149 RNF150 RNF151 RNF152 RNF157 RNF166 RNF167 RNF168 RNF169 RNF17 RNF170 RNF175 RNF180 RNF181 RNF182 RNF183 RNF185 RNF186 RNF187 RNF19A RNF19B RNF2 RNF20 RNF207 RNF208 RNF212 RNF212B RNF213 RNF214 RNF215 RNF216 RNF217 RNF220 RNF222 RNF223 RNF224 RNF225 RNF24 RNF25 RNF26 RNF31 RNF32 RNF34 RNF38 RNF39 RNF4 RNF40 RNF41 RNF43 RNF44 RNF5 RNF6 RNF7 RNF8 RNFT1 RNFT2 RSPRY1 SCAF11 SH3RF1 SH3RF2 SH3RF3 SHPRH SIAH1 SIAH2 SIAH3 SMURF1 SMURF2 STUB1 SYVN1 TMEM129 TOPORS TRAF2 TRAF3 TRAF4 TRAF5 TRAF6 TRAF7 TRAIP TRIM10 TRIM11 TRIM13 TRIM15 TRIM17 TRIM2 TRIM21 TRIM22 TRIM23 TRIM24 TRIM25 TRIM26 TRIM27 TRIM28 TRIM3 TRIM31 TRIM32 TRIM33 TRIM34 TRIM35 TRIM36 TRIM37 TRIM38 TRIM39 TRIM4 TRIM40 TRIM41 TRIM42 TRIM43 TRIM43B TRIM45 TRIM46 TRIM47 TRIM48 TRIM49 TRIM49B TRIM49C TRIM49D1 TRIM5 TRIM50 TRIM51 TRIM52 TRIM54 TRIM55 TRIM56 TRIM58 TRIM59 TRIM6 TRIM60 TRIM61 TRIM62 TRIM63 TRIM64 TRIM64B TRIM64C TRIM65 TRIM67 TRIM68 TRIM69 TRIM7 TRIM71 TRIM72 TRIM73 TRIM74 TRIM75 TRIM77 TRIM8 TRIM9 TRIML1 TRIML2 TRIP12 TTC3 UBA1 UBA2 UBA3 UBA5 UBA6 UBA7 UBE2A UBE2B UBE2C UBE2D1 UBE2D2 UBE2D3 UBE2D4 UBE2E1 UBE2E2 UBE2E3 UBE2F UBE2G1 UBE2G2 UBE2H UBE2I UBE2J1 UBE2J2 UBE2K UBE2L3 UBE2L5 UBE2L6 UBE2M UBE2N UBE2NL UBE2O UBE2Q1 UBE2Q2 UBE2QL1 UBE2R2 UBE2S UBE2T UBE2U UBE2V1 UBE2V2 UBE2W UBE2Z UBE3A UBE3B UBE3C UBE3D UBE4A UBE4B UBOX5 UBR1 UBR2 UBR3 UBR4 UBR5 UBR7 UHRF1 UHRF2 UNK UNKL VPS11 VPS18 VPS41 VPS8 WDR59 WDSUB1 WWP1 WWP2 XIAP ZBTB12 ZFP91 ZFPL1 ZFTRAF1 ZNF280A ZNF341 ZNF511 ZNF521 ZNF598 ZNRF1 ZNRF2 ZNRF3 ZNRF4 ZXDC

Column: 12967_2025_6812_MOESM7_ESM.xlsx-Sheet1-Unnamed_9
Genes (16): CBX4 PIAS1 PIAS2 PIAS3 PIAS4 RANBP2 SAE1 SENP1 SENP2 SENP3 SENP5 SENP6 SENP7 UBA2 UBE2I ZNF451

Column: 12967_2025_6812_MOESM7_ESM.xlsx-Sheet1-Unnamed_10
Genes (21): COPS5 COPS6 CUL1 CUL2 CUL3 CUL4A CUL4B CUL5 CUL7 DCUN1D1 DCUN1D2 DCUN1D3 DCUN1D4 DCUN1D5 NAE1 NEDD8 RBX1 SENP8 UBA3 UBE2F UBE2M

Column: 12967_2025_6812_MOESM7_ESM.xlsx-Sheet1-Unnamed_11
Genes (8): HERC5 HERC6 TRIM21 TRIM25 TRIM38 UBA7 UBE2L6 USP18

Column: 12967_2025_6812_MOESM7_ESM.xlsx-Sheet1-Unnamed_12
Genes (11): ATG12 ATG16L1 ATG3 ATG5 ATG7 GABARAP GABARAPL1 GABARAPL2 MAP1LC3A MAP1LC3B MAP1LC3C

Column: 12967_2025_6812_MOESM7_ESM.xlsx-Sheet1-Unnamed_14
Genes (5): UBA5 UFC1 UFL1 UFSP1 UFSP2

Column: 12967_2025_6812_MOESM7_ESM.xlsx-Sheet1-Unnamed_15
Genes (50): CARM1 DOT1L EHMT1 EHMT2 KDM1A KDM1B KDM2A KDM2B KDM3A KDM3B KDM4A KDM4B KDM4C KDM4D KDM5A KDM5B KDM5C KDM5D KDM6A KDM6B KDM7A KMT2A KMT2B KMT2C KMT2D NSD1 NSD2 NSD3 PHF8 PRDM9 PRMT1 PRMT2 PRMT3 PRMT5 PRMT6 PRMT7 PRMT8 PRMT9 SETD1A SETD1B SETD2 SETDB1 SETDB2 SETMAR SMYD2 SMYD3 SMYD4 SMYD5 SUV39H1 SUV39H2

Column: 12967_2025_6812_MOESM7_ESM.xlsx-Sheet1-Unnamed_16
Genes (53): ALG1 ALG12 ALG2 ALG3 ALG5 ALG6 ALG8 ALG9 B3GNT2 B3GNT3 B3GNT4 B3GNT5 B3GNT6 B3GNT7 B3GNT8 B3GNT9 B4GALT1 B4GALT2 B4GALT3 B4GALT4 B4GALT5 B4GALT6 B4GALT7 DPAGT1 DPM1 DPM2 DPM3 GALNT1 GALNT10 GALNT11 GALNT12 GALNT13 GALNT14 GALNT15 GALNT16 GALNT17 GALNT18 GALNT2 GALNT3 GALNT4 GALNT5 GALNT6 GALNT7 GALNT8 GALNT9 MGAT1 MGAT2 MGAT3 MGAT5 OSTC PDCD11 STT3A STT3B

Column: 12967_2025_6812_MOESM7_ESM.xlsx-Sheet1-Unnamed_18
Genes (7): ADH5 CASP3 GAPDH GSTP1 PDIA3 TXN TXNRD1

Column: 12967_2025_6812_MOESM7_ESM.xlsx-Sheet1-Unnamed_19
Genes (33): ABL1 AKT1 AKT2 AKT3 CAMK2A CAMK2B CAMK2D CAMK2G DUSP1 DUSP2 DUSP3 EGFR JAK1 JAK2 JAK3 MAP2K1 MAP2K2 MAPK1 MAPK3 PDGFRB PPP1CA PPP1CB PPP1CC PPP2CA PPP2CB PRKACA PRKACB PRKACG PTPN1 PTPN11 PTPRC SRC TYK2

Column: 12967_2025_6812_MOESM7_ESM.xlsx-Sheet1-Unnamed_20
Genes (126): ABRAXAS2 ADRM1 ATXN3 ATXN3L ATXN7L3 BABAM1 BABAM2 BAP1 BRCC3 CYLD EIF3F ENY2 HIF1A IKBKG JOSD1 JOSD2 MAP3K7 MDM2 MINDY1 MINDY2 MYC MYSM1 NLRP3 OTUB1 OTUB2 OTUD1 OTUD3 OTUD4 OTUD5 OTUD6A OTUD6B OTUD7A OTUD7B OTULIN PSMD14 RIPK1 RPS27A SPATA2 STAMBP STAMBPL1 TNFAIP3 TP53 TRAF2 TRAF3 TRAF6 UBC UCHL1 UCHL3 UCHL5 USP1 USP10 USP11 USP12 USP13 USP14 USP15 USP16 USP17L1 USP17L10 USP17L11 USP17L12 USP17L13 USP17L15 USP17L17 USP17L18 USP17L19 USP17L2 USP17L20 USP17L21 USP17L22 USP17L24 USP17L25 USP17L26 USP17L27 USP17L28 USP17L29 USP17L3 USP17L30 USP17L4 USP17L5 USP17L8 USP18 USP19 USP2 USP20 USP21 USP22 USP24 USP25 USP26 USP27X USP28 USP29 USP3 USP30 USP31 USP32 USP33 USP34 USP35 USP36 USP37 USP38 USP39 USP4 USP40 USP42 USP44 USP45 USP46 USP47 USP48 USP49 USP5 USP51 USP6 USP7 USP8 USP9X USP9Y VCPIP1 WDR20 WDR48 YOD1 ZC3H12A ZRANB1
